Paper: PMC12466888
Gene lists read by software from the paper's tables and supplementary files (Rummagene). Names were converted to human gene symbols, whatever the organism studied; row order is not kept.

Column: antioxidants-14-01097.nxml-Table_1-Gene
Genes (17): PPARD SCD IGF1R ACADVL PDK4 HMGCS1 ACTB TNF CAT FASN ALOX5 TLR4 RPL19 SOD1 SOD2 SREBF1 GPX1
